Paper: PMC9822292
Gene lists read by software from the paper's tables and supplementary files (Rummagene). Names were converted to human gene symbols, whatever the organism studied; row order is not kept.

Column: elife-80949-supp1.xlsx-h-A_listing_of_molecules_with_indication_of_involvement_in_number_of_pathways
Caption: are shown in Figure 1, (and a complete listing of parameters is provided in **Supplementary file 1a**)  List of: Echo parameters, transcripts and proteins, canonical pathways, cardiovascular disease-related functions within the LV transcriptome and proteome of TGAC8 and WT, RT-qPCR primers and a antibodies used in current study.(a) List of Echo parameters recorded in TGAC8 heart vs WT. (b) A Listing of all 11810 identified transcripts. (c) A listing of 2323 transcripts that significantly differed in expression by genotype. (d) A listing of all 6834 identified proteins. (e) A listing of 2184 proteins that significantly differed in expression by genotype. (f) A listing of canonical pathways in IPA analysis of the total number of transcripts. (g) A listing of canonical pathways in IPA analysis of the total number of proteins that were differentially enriched or activated in TGAC8 vs WT. (h) A listing of molecules with indication of involvement in number of pathways. (i) A listing of 544 molecules of which both transcripts and proteins differed by genotype. (j) A listing of canonical pathways that were differentially enriched by genotype in IPA analysis of 544 transcripts and proteins. (k) A Complete list of downstream effects of enriched canonical signaling pathways in TGAC8, depicted on Figure 10. (l) RT-qPCR analysis of selected transcripts related to G-protein Coupled Receptor Signaling, that differed by genotype in RNASEQ. (m) Transcripts and proteins involved in Cell Cycle/Cell Proliferation, and Growth and Developmental Circuits that differed between TGAC8 vs WT. (n) IPA representation of top cardiovascular disease-related functions within the LV transcriptome of TGAC8 and WT. (o) IPA representation of top cardiovascular disease-related functions within the LV proteome of TGAC8 and WT. (p) Primers used in RT-qPCR analyses. (q) Antibodies used in WB analyses, antibody arrays and immunostaining
Genes (171): ABLIM2, ACADM, ACAT1, ACE, ACTN1, ACVR1, ADD3, ADH5, ADK, AKR1A1, ALDH1A2, ALDH1B1, ALDH4A1, ALDOB, ANXA2, AOX1, APBB1IP, APOD, ARHGEF25, ARHGEF5, ARPC1B, ARPC3, ARRB1, ATG13, ATP6V1A, ATP6V1H, BAG2, BCAT2, BDH1, C1QB, C1QC, CACNA2D1, CASP3, CAV3, CD34, CD44, CDIPT, CDK6, CEBPB, CFH, CFL1, CKB, CKM, COL1A2, COL6A1, COL6A2, CPT2, CS, CSF1R, CTSB, CTSD, CTSS, CTSZ, CYGB, DAB2, DBT, DCN, DNAJA3, DNAJC28, DNM1, DPYSL2, DUSP3, ECI1, ECI2, EFNB3, EPHX1, EPN1, FABP3, FECH, FGF1, FLNC, FN1, GCLM, GNAI2, GNB3, GPX1, GPX3, GRK5, GSN, GSTA3, GSTO1, GYS1, HADH, HADHA, HADHB, HK1, HK2, HMOX1, HSD17B10, HSD17B7, HSP90AA1, HSPA1L, HSPB7, HSPD1, ICAM1, IDH2, IGFBP4, IQGAP1, ITGA5, ITGB2, IVD, LDHA, LDHD, LRP1, MAP2K2, MAPK3, MAPKAPK3, MCCC2, MGST3, MLYCD, MMP14, MMP2, MRC1, MRC2, MTMR6, MYH14, MYH7, MYL1, NAPEPLD, NCF1, NFIC, NUBP1, NUDT4, PALM2AKAP2, PCCA, PCCB, PDE3A, PDE4A, PDGFRA, PDHB, PDK1, PFKL, PGAM1, PGP, PHKA1, PHKG1, PLCG2, PLEKHG5, PLXNB1, PNPLA2, PPFIBP2, PPIF, PPP1R3A, PRDX5, PRKAB2, PTPN1, PTPN11, PTPN9, RBP1, ROCK1, ROCK2, RTN4, SCP2, SERPINF1, SFRP1, SHMT1, SLC25A5, SLC2A1, SMS, SOD3, STAT3, STEAP3, SUCLA2, SUCLG1, SYK, TNS3, TUBB4B, TXNRD1, UCHL1, VCAM1, VIM
